Gene lists read by software from the paper's tables and supplementary files (Rummagene). Names were converted to human gene symbols, whatever the organism studied; row order is not kept.

Genes (16): STAT3 MAP2K2 CSK ERBB4 CAMK1D MAP2K7 DAPK2 DAPK3 DAPK1 STAT5B STAT5A MAPK9 MYLK CALM1 CAMK4 ROCK1
Column: oncsis201532x5.xlsx-Supplementary_Table_3_csv-Supplementary_Table_3
Caption: Click here for additional data file

Genes (12): AKT2 DAPK1 CALM1 CAMK1D GRK3 CAMK4 GRK2 CHEK1 ACVR1B CDK15 CSK ACVRL1
Column: oncsis201532a.nxml--Two_positive_shRNA_lentivirus_clones
Caption: light chain signaling, the TP53–MAPK signaling and the Src family kinase signaling (Figure 1c). **Table 1**  Summary of a node-and-connection RNAi knockdown screening for genes required for fulvestrant-induced apoptosis of MCF-7 cellsROS1RPS6KA4SRPK3STK38TSSK6TTNULK1YES1

Genes (10): CIB4 DCLK1 CLK3 CKMT2 CHKB DAPK3 EPHA3 DAPK2 DGKG CSNK1E
Column: oncsis201532a.nxml--Unnamed_1

Genes (11): FASTKD3 ERBB4 DGKB GRK1 EPHB2 GUCY2D DNAJC6 GSK3A FLT4 EPHA2 DMPK
Column: oncsis201532a.nxml--Unnamed_2

Genes (8): KHK MAPK11 MAPK9 MAP2K2 MAP2K7 MAPK12 MAPK13 KSR1
Column: oncsis201532a.nxml--Unnamed_3

Genes (8): MYO3B MAPK6 NEK10 MPP7 MAPK4 MINK1 MPP3 MYLK3
Column: oncsis201532a.nxml--Unnamed_4

Genes (11): NUAK2 NME6 RPS6KB2 NME5 PIK3R2 PHKB PFKL PDGFRL ROCK1 PHKG2 PAG1
Column: oncsis201532a.nxml--Unnamed_5

Genes (11): TESK1 PTK7 RIOK2 PRKAR1A TNIK PRKAG3 PRKAR1B PLK1 TLK2 PKMYT1 PRKAB2
Column: oncsis201532a.nxml--Unnamed_6

Genes (8): RPS6KA4 YES1 TTN ULK1 TSSK6 SRPK3 ROS1 STK38
Column: oncsis201532a.nxml--Unnamed_7

Paper: PMC4632093
